Source: Rummagene, which extracts columns of genes from supplementary tables. Genes are given as human symbols even where the study used another organism, and not in the table's order.

Genes (5): GAPDH, OAS2, ADAR, OAS1, IRF7
Column: pone.0114288.s001.docx-0-target
Caption: The amino acid sequence of the applied TALEs is given in Table S1 in **File S1**  Supporting tables. Table S1, Organization and amino acid sequences of applied TALEs. Table S2, DNA oligonucleotides applied for qRT-PCR.(DOCX)  Click here for additional data file

Paper: PMC4255017
